Paper: PMC8426143
Gene lists read by software from the paper's tables and supplementary files (Rummagene). Names were converted to human gene symbols, whatever the organism studied; row order is not kept.

Column: main.nxml--Gene
Caption: GeneCards database (https://www.GeneCards.org/) [43]. The 10 best-relevant targets retrieved by GeneCards are shown in **Table 6**  The best ten relevant targets for SARS-CoV-2 as retrieved using Gene Cards databaseACE2TLR7TMPRSS2NRP1FURINDPP4CTSLHLA-AACEBSG
Genes (10): ACE, ACE2, BSG, CTSL, DPP4, FURIN, HLA-A, NRP1, TLR7, TMPRSS2
